Paper: PMC7683336
Source: Rummagene, which extracts columns of genes from supplementary tables. Genes are given as human symbols even where the study used another organism, and not in the table's order.

Column: mmc2.xlsx-Sheet1-Marker
Genes (11): CCR5, CD14, CD19, CD274, CD4, CD8A, CTLA4, HAVCR2, ITGAE, NCAM1, PTPRC
